Paper: PMC9934496
Gene lists read by software from the paper's tables and supplementary files (Rummagene). Names were converted to human gene symbols, whatever the organism studied; row order is not kept.

Column: mmc1.docx-0-Gene_Symbol
Genes (25): ACAN ACTB BGLAP BGN COL1A1 COL2A1 COL3A1 DCN ELN FABP4 FMOD GAPDH IBSP MKX P4HA1 P4HA2 PLOD1 PLOD2 RPLP0 RUNX2 SCX SERPINH1 SOX9 TNC TNMD
